Paper: PMC12082939
Gene lists read by software from the paper's tables and supplementary files (Rummagene). Names were converted to human gene symbols, whatever the organism studied; row order is not kept.

Column: 12864_2025_11668_MOESM2_ESM.docx-2-Table_S3_Identified_ABC_SNPs_and_target_ABC_genes_2
Genes (23): SHMT1, FAM131A, ACSM5, GGT1, ILRUN, ACTG1, BLTP3A, BRD3OS, MTARC2, C1orf115, DHFR2, FSCN2, LYNX1, EPHA2, CWF19L1, SAMM50, ANO7, UBXN2B, PROZ, SLC12A8, SPP1, CPLANE2, MDGA1

Column: 12864_2025_11668_MOESM2_ESM.docx-3-Table_S4_DGIdb_drug-gene_interaction_results_using_NAFLD-related_ABC_genes_1
Genes (6): ACTG1, SHMT1, SPP1, GGT1, PROZ, EPHA2

Column: 12864_2025_11668_MOESM2_ESM.docx-7-Table_S8_Functional_annotations_of_previously_reported_common_SNPs_associated_with_NAFLD_2
Genes (6): GCKR, MERTK, MBOAT7, PNPLA3, TM6SF2, HSD17B13
